Source: Rummagene, which extracts columns of genes from supplementary tables. Genes are given as human symbols even where the study used another organism, and not in the table's order.

Genes (1375): HFE, SAA2, ENG, SDC2, BST2, PRLHR, IFNA16, GAL, LTBP2, PF4, TGFBR2, IL5RA, SLIT2, TNFRSF19, CTSB, BPIFB3, TGFB1, NFKBIB, GHSR, INSL6, CCN2, DEFA1, SECTM1, CCL17, FGF19, PRL, CXCL8, MUC5AC, TRH, BECN1, CCRL2, BDNF, VAV3, NODAL, SEMA3F, IL1B, PLXNB2, CXCL5, NRP2, PDGFRL, GREM2, PLSCR1, CCL7, TNFSF18, GREM1, NFYC, TSHB, ELAVL1, CACYBP, GH2, CD79B, TEC, TNFRSF10B, KIR2DS3, HLA-G, OSMR, IL21, IL2, PF4V1, TEK, CXCL11, RBP2, TNFSF9, SOCS3, NOX1, VEGFD, SH2D1A, SEMA3B, RXRB, DEFB107B, RORB, TPM2, SEMA4G, NOS1, FGF6, MR1, DEFB116, FGR, CTLA4, CMTM7, CHGB, CCK, GPR33, FGF10, IFNA17, PSMD13, CR2, IL20RB, ACKR4, ANGPTL1, FGF16, TMSB10, TAFA2, REG3G, PTH, DEFB132, CTF1, RNASE7, TLR4, SEM1, SSTR1, TNFSF13B, TNFAIP3, PSMD8, NR5A2, NPR3, DEFB106A, C3, GRB2, PAK5, CHP1, CHGA, NDRG1, INSL5, PROK1, DEFA4, RLN2, RXFP1, RXRG, PTPN6, EPGN, IL9, OSTN, ROBO1, GDF7, TNFRSF4, ACO1, FCGRT, CXCL2, A2M, SCG2, TAFA4, INSL3, PAK2, IL11RA, IL13RA1, DDX17, CBLC, DEFB126, PDGFC, CD28, GDF2, NFYA, CRLF2, SEMA7A, NR4A1, SLC29A3, SFTPA2, TACR1, ANGPTL7, PDF, GHR, BPIFB1, CCL4L1, PTGDR, CAT, IL6R, IL33R, SPAG11A, CCR7, INS, NCR1, CCL2, HTN1, OPRM1, CRIM1, TMSB15B, SEMA5A, AGER, SCTR, PIK3R5, PML, BMP6, IL3RA, FABP7, PPP3R2, FGF21, CHUK, CSF2, GH1, NRG3, CMTM8, ISG20, MANF, MIA, BIRC5, NTS, MUC4, FPR2, UCN3, NPR1, LOC102724971, BMP3, S100A16, GRK2, HMGB1, DEFB131B, FAM3B, FCER1G, ARG2, FOS, LCN6, HDGF, DEFB103A, MTNR1A, NCK1, CSF1, HLA-DOB, S1PR1, IFNGR1, CD8B, TUBB3, IL18R1, NR0B1, C5AR1, XCL1, CXCL3, CCR5, IL25, CCL13, IL15, ACVR2A, NR3C2, TNFRSF13B, PRLH, ADM2, AHNAK, PLA2G2A, PENK, CD81, BPIFA3, PIK3CB, CSH1, RETNLB, TRIM22, CD247, PSMD5, IGF1, RXFP3, FURIN, NFKBIA, LTBP3, HLA-A, GDF15, ROBO2, EDNRB, LEFTY1, CGB8, BTK, S100A9, ICAM1, PTGER3, LHB, OBP2A, RAET1L, RLN1, NRG4, SP1, TYK2, FCGR3B, NR4A2, LTBP4, ACVRL1, CCL18, AKT3, FGF3, CXCR6, DEFB103B, OPRK1, S100B, VGF, DEFB134, CCL8, ADA2, CMTM4, KIR2DL5A, OXT, GAST, SH2D1B, CXCR4, CXCL14, ZYX, PLXNB1, CCR8, TNFRSF9, IKBKB, XCL2, CLEC4M, IL20RA, CKLF, PPARD, LCN12, SEMA3A, SEMA4B, PLCG1, IFNA13, NR2F2, CTSS, NCR2, STAT3, MC4R, LEPR, TNFRSF13C, LTBP1, PGLYRP4, RAC3, NR5A1, FSHB, PPP3CB, RNASEL, IL7, LRSAM1, TNFRSF11A, FAM3D, BMP5, TAP2, INSR, PIK3R2, S100A7A, LEAP2, LCN10, IL27, PAK6, DEFB112, PGLYRP2, PSMD14, PTH1R, GSK3B, CCL14, IL17RE, IRF9, IL17RC, HLA-E, CSF1R, HTR3D, TAFA1, NOX3, SLIT1, VIPR2, SEMA6C, OGFR, PMP2, S100A12, TAFA3, CXCL1, MIF, MAPK8, SCT, CSK, NR1I3, VTN, PSMD4, ZC3HAV1, KIR3DL2, SSTR5, CIITA, MX1, TNFRSF12A, NOD2, WFIKKN1, PTPRC, NR1H2, DEFB118, VCAM1, LANCL1, ANOS1, GPR32, MAPK14, NENF, TLR1, HLA-DRA, KLRC4, RASGRP3, GRP, DEFB106B, LCN15, CRIPTO3, CGB1, CANX, NPPA, HLA-DPB1, BCL3, CD22, FGA, FGFR3, SEMA3G, TNFRSF17, SHC2, MASP2, NRP1, NGFR, ANGPT4, TNFSF14, AZU1, LALBA, NRG2, BMP8A, NR1H3, TAPBP, TSLP, CXCR3, FGF17, KIR2DL2, S100A13, HDGFL3, S100A10, AZGP1, RBP1, ESRRA, TRAF3, PSME2, TAC1, TFR2, CCL19, IL13RA2, HLA-DRB5, LGR4, S100A6, COLEC12, RXFP2, PTPN11, HBEGF, CMTM3, GALR3, SEMA6A, ADRB1, TMSB4Y, ACKR1, SEMA6D, PDYN, HLA-DQB1, EDN1, BMPR1A, SPAG11B, APOBEC3F, CSHL1, IL18RAP, CYSLTR1, APOBEC3H, AVPR2, THPO, BMPR1B, PSMD10, UBXN1, NOX5, CD244, KLRD1, TAP1, TRIM5, IL1RAP, RHOA, IGH, SBDS, VEGFC, GHRH, DUOX2, SCGB3A1, INSL4, CSF2RA, IL1R1, TMPRSS6, ENDOU, TGFBR3, S100A2, CD1B, CREB1, TKFC, LCK, CALCB, PTHLH, ANGPTL2, SRC, IL17B, BPIFB2, IFI30, TNFRSF1A, LEFTY2, DCD, SOD1, SPP1, CD74, BMP7, IAPP, NOD1, CLEC11A, NLRX1, IFITM1, MMP9, IL15RA, ULBP3, TLR7, GFAP, NAMPT, LCN1, RAF1, QRFP, AEN, RLN3, FGFR1, NR2F6, MAP3K8, CRIPTO, C5, RELB, IL17F, RARB, MSR1, AGT, LRP1, SEMG2, CCL3L1, AMELX, IL5, HCK, ZAP70, PLXND1, GDF9, FGF2, FGFR4, IL9R, IL17RD, LGR5, GCGR, CXCL6, UCN2, FGF5, DEFB4A, RETN, IFNL1, CHIT1, TYMP, LIMS1, PLCG2, CCL3L3, LEP, PSME3, TRPC4AP, MYDGF, HRAS, NR2E1, CST4, GDF5, INPP5D, PGRMC2, BPI, FABP5, C3AR1, KITLG, ITGAL, PGF, S100A3, S100A1, PCSK1, CMKLR1, SERPIND1, LBP, EIF2AK2, C8G, NFKBIE, BRAF, S100Z, ARRB1, IL38, SEMA4F, IL27RA, IL36G, DEFB105B, CCR1, BMP8B, SLC22A17, REG1A, TNFRSF8, CRLF1, PPBP, TNFRSF10D, FABP9, TGFA, EDNRA, PDGFB, DEFB123, ELANE, IL17RA, HNF4G, PRKCA, HAMP, CTSG, IL7R, CTSL, CMTM1, TNFRSF14, RAET1G, FGFR2, PGC, FCGR3A, CD1E, PI3, CD40, GDF6, IFNLR1, CCL23, CDK4, IL21R, PTGFR, ANGPTL5, GRAP2, S100A7, BPIFB6, IL4, CCL4, DEFB104B, PPIA, HLA-B, RAET1E, GUCA2A, EREG, SAA1, BPHL, MCHR1, NEDD4, HLA-DPA1, PSMC2, HLA-DRB3, CCL27, PROCR, ACVR1C, PDIA2, LMBR1, CCL15, MPO, VIPR1, LCNL1, GPER1, OSGIN1, CD19, PTGER1, AREG, CALCA, PIK3R1, ARAF, IFNL3, RAC1, ADCYAP1R1, CDH1, GALR2, NFAT5, SLC10A2, IFNA10, NFKBIZ, FABP4, CCR4, TGFB2, IGF2R, CCL20, SLC40A1, TGFBR1, NFATC4, PSMC5, IL26, ANGPTL6, HTR3B, AGRP, JAG1, RARA, STAB2, DEFB115, LTA, CCL25, PLXNA2, HSPA1L, SLURP1, SHC3, NUDT6, CD3D, CXCL9, EGF, TNFRSF11B, IFNA2, ELN, PIK3CD, CD72, ECPAS, IL36A, ICAM2, PTAFR, DEFB129, PPP3CA, ERAP2, MET, IKBKE, PYY, MLNR, HSP90AA1, CCL24, CELA1, GLP1R, FGF23, IL1A, NDP, NCOR2, GIP, ADAR, GNLY, ARTN, KLRC1, IFNE, FGF22, CHP2, PSMC6, ULBP2, MASP1, CDC42, PTGS2, SEMA4D, IRF1, IL12RB1, SKIC2, CMA1, DEFB131A, HLA-DRB1, OPRD1, ZC3HAV1L, LTBR, CRABP2, CRABP1, SYTL1, HNF4A, IL12B, OASL, SHC4, SEMA6B, ACVR1B, GHRHR, FGF13, PLAAT4, VIM, TBK1, SEMA3D, PPP3CC, JAK2, IL34, SSTR2, FIGNL2, PTH2R, IFNA6, NPY, ESR2, CD1D, APOM, IL11, ALB, STAT1, GHRL, EPPIN, DES, IL17A, MC3R, ILK, BMP1, DEFA5, HSPA1A, LMBR1L, NTF4, IL31, CD4, FGF20, DEFB4B, CCL22, ADRM1, GALP, TNFRSF10C, IFIH1, OGN, TNFSF12, NR1H4, FYN, RBP4, JUND, INHBC, FABP2, IFNW1, LCN9, HLA-DQA1, PLXNC1, UTS2, NPPC, PSMC1, SEMA5B, JAK1, SLPI, INS-IGF2, HSPA8, MPL, LGR6, BPIFB4, SH3BP2, TCHHL1, IL12RB2, ADIPOR2, PCSK2, COLEC10, IRF7, PDGFRA, FABP3, NR2C2, TFRC, CSF3, DEFA1B, GZMB, IL10RB, PGLYRP3, SFTPD, LCN2, CCR9, FGF1, IL16, GPHA2, TCF7L2, CD48, CD1A, GPI, BMPR2, ACTG1, MARCO, APOBEC3G, NMB, NMBR, NFATC2, TNFSF10, FSHR, PAEP, FLT3LG, TNFRSF6B, ACVR2B, CCL16, TNFSF11, INHA, PSMD11, GDF1, JAG2, LIF, PDCD1, RFX5, MAP3K14, GKN1, BPIFA1, PIK3CG, CMTM5, CXCR2, ROBO3, TIE1, IL3, PRDX2, TNF, KIR2DL3, LTB4R, IL6, IL13, CCR6, RFXAP, CLDN4, NPPB, RNASE2, AMBN, PSMD1, MTNR1B, DAXX, NGF, JUN, PTN, KIR3DL3, THBS1, CYLD, KIR2DS4, ANXA6, XCR1, BLNK, BACH2, TAFA5, TLR3, CGB3, ADIPOQ, PRF1, SDC1, GDF3, PSMC3, VAV2, PTGER4, CGB7, HLA-DQA2, AGTR1, ULBP1, PSMD3, IL36R, UNC93B1, KLRC3, IFNGR2, IRF5, MDK, DLL4, CNTF, KL, ACKR2, ANGPTL3, LTF, IDO1, HLA-DMA, GIPR, HSPA5, SST, MMP12, PLXNA4, DEFA6, DEFB110, LECT2, CCL21, PAK1, INHBE, PSMD2, MAVS, HTR1A, RAC2, ADM, TNC, FLT1, STC1, CXCL16, OAS1, IL23A, C5AR2, MX2, CYSLTR2, IFNA5, ITK, BRD8, CX3CR1, AVPR1B, IL2RB, PLAU, PAK4, PDGFRB, TLR2, HDAC1, NEO1, DEFB125, CTSE, SEPTIN7, TNFSF4, TAPBPL, NR2E3, ESRRB, MC1R, FABP12, TYROBP, IL32, IFNA8, IFNAR1, NCK2, IL36B, APOH, APOBEC3A, RIGI, PRDX1, LAT, IL4R, IL2RA, LILRB3, S100A5, HMOX1, EPO, NR1D1, DCK, FCN2, PMCH, CD70, NFATC3, DEFA3, CGB2, ACKR3, UBR1, LGMN, CER1, ESM1, PRKCB, CRHR2, DEFB136, ITGAV, S100P, PLXNB3, IFNA4, PTH2, CCL26, FGF7, PRTN3, MSTN, HRG, CXCR1, IL17RB, VDR, HSPA4, OPRL1, SDC4, HTR3A, HGF, NRG1, DEFB119, PNOC, KCNH2, IL10, CALCRL, DEFB113, IL2RG, GRN, LTB4R2, OLR1, FAM3C, HLA-F, DEFB114, APLNR, ISG15, PTGDR2, PSMD7, CCR10, ORM1, HTN3, PLAUR, GNRH1, F2RL1, SLC11A1, HSP90AB1, CALCR, BPIFA2, CCL1, HSPA6, MC2R, NFYB, MALT1, MBL2, HLA-C, DEFB105A, PTGDS, MAP2K1, MICA, CORT, OSM, IL22RA2, NRTN, STC2, SYK, FGF18, BID, TXK, AKT2, EPOR, RSAD2, SOS2, ECD, VEGFA, HSPA1B, HTR3E, AMHR2, SPINK5, WFDC2, S100A14, CCN3, CCL3, NR2F1, SEMA4A, ADIPOR1, TXLNA, ITGB2, ANGPT1, CD40LG, PRKCG, EED, B2M, CARD11, SFTPA1, PTX3, CCL5, CD86, IL10RA, LYN, PDIA3, PGLYRP1, IFNA21, RXRA, KDR, VAV1, AVPR1A, AVP, CLCF1, RELA, LHCGR, CD79A, PIK3CA, TNFRSF21, LYZ, BMP15, OXTR, GPR17, GMFB, ESRRG, PRKCQ, APOBEC3C, THRB, DEFB104A, BMP10, CMTM6, RBP7, HSPA2, DEFB130B, NR2C1, CAMP, IRF3, BPIFC, IGK, THRA, PPARA, FPR1, LPA, TNFRSF1B, RASGRP1, DEFB124, EDN3, IL23R, EGFR, PAK3, NR1I2, IFNB1, KNG1, RORC, NFKB1, IL19, FGF8, IL6ST, CSPG5, PDK1, IFNG, LACRT, FAS, HJV, NR4A3, ADRB2, IL22, PTK2B, KIR2DS5, ANGPTL4, KIR2DL4, IFNAR2, CDNF, S100A11, DEFB108B, SEMG1, GNRHR, POMC, CGB5, IL17C, CSF2RB, S100G, ISG20L2, SOCS1, APLN, TGFB3, F2R, APOD, LCN8, IL22RA1, FGF14, VEGFB, PTGER2, TNFRSF25, MCHR2, WNT5A, TG, IL18, CRH, BTC, RABEP2, CALR, VIP, SHC1, OBP2B, MICB, PDGFD, DEFB130A, IFNA1, IFNK, DEFB128, GDF10, SEMA4C, TNFRSF18, CD209, CNTFR, NCR3, KLRC2, CRLF3, PPP4C, RNASE3, KIR2DL1, UMODL1, GNRH2, AR, TANK, LIFR, SEMA3C, CCL28, FABP6, TK2, IL20, INHBB, NR6A1, TNFSF15, SEMA3E, CCL4L2, CXCL17, BMP4, HTR3C, NFATC1, AGTR2, TLR8, LTB, S100A8, CBLB, GCG, FLT3, GDF11, CGA, CD14, MAPK1, ACTA1, PLTP, RFXANK, DEFB135, IGL, CETP, TNFSF13, HLA-DOA, ERAP1, KLKB1, IL17D, PLXNA1, PROC, DEFB107A, SOS1, CASP3, IFNA14, CMTM2, CRP, NOX4, CSRP1, PPARG, CYBB, PIK3R3, DMBT1, NR1D2, CXCR5, KIR2DS1, NRAS, IGF2, FCGR2B, CBL, MAP2K2, FLT4, LCP2, GNAI1, DHX58, IKBKG, NR0B2, INHBA, CXCL10, KRAS, ESR1, PPP3R1, TNFSF8, IFNA7, SERPINA3, TMSB4X, CCR3, PI15, PSPN, AMH, EDN2, DEFB1, TMSB15A, IREB2, PROK2, GBP2, BCL10, FGF9, GPHB5, FASLG, CXCL13, AIMP1, CXCL12, CD3G, UCN, TSHR, NR3C1, GLP2R, FGF12, IL36RN, DEFB127, TOR2A, LOC102723407, CSH2, MAPT, R3HDML, TNFRSF10A, CCN1, TRIM27, AP3B1, RORA, TRHR, IGF1R, ABCC4, DKK1, UTS2B, KLRK1, RBP5, NPFF, IL24, ORM2, PGR, GDNF, HCST, STING1, PPY, FGF11, IL1R2, CSF3R, MLN, FGFRL1, CD320, TPT1, RABEP1, PSMC4, HLA-DRB4, SDC3, EBI3, AQP9, PSME1, ICOS, NTF3, IL31RA, MAPK3, FGF4, PRLR, PSMB8, CD3E, NOS2, IL37, DEFB121, TINAGL1, SORT1, S1PR2, BMP2, PTK2, PLXNA3, KIR3DL1, CD8A, IFNL2, CD1C, IL1RN, AKT1, RARG, IL33, DUOX1, CX3CL1, HLA-DMB, CCL11, PDGFA, CRHR1, IL12A, GMFG, PSMD6
Column: spectrum.01068-22-s0002.xlsx-Table_S4-Symbol

Genes (23): TNFRSF17, VEGFC, FAM3B, CD79A, LTF, EDNRA, PTGDS, AREG, PTN, PDGFC, IL1B, HLA-DOB, NRG1, CD48, CCL19, EREG, CXCL17, INHBA, VCAM1, CCR7, RNASE7, TGFB2, CD79B
Column: spectrum.01068-22-s0002.xlsx-Table_S5-DEGs

Paper: PMC9431649
